Paper: PMC5852240
Source: Rummagene, which extracts columns of genes from supplementary tables. Genes are given as human symbols even where the study used another organism, and not in the table's order.

Column: 41598_2018_Article_22754.nxml--Unnamed_0
Caption: of linear correlation between biomarkers and cognitive performance evaluated by the CERAD battery (Table **6**)  Bivariate correlation between biomarkers (BDNF, NSE, sTREM-1, IL-2, IL-4, IL-6, IL-10, TNF, IFN-γ and IL-17A) and CERAD subtests / total score in patients with severe sepsis and septic shockBDNFpnNSEsTREM-1IL-2IL-4IL-6IL-10TNFINF-γIL-17A
Genes (8): BDNF ENO2 IL10 IL17A IL2 IL4 IL6 TNF
